Paper: PMC11171801
Gene lists read by software from the paper's tables and supplementary files (Rummagene). Names were converted to human gene symbols, whatever the organism studied; row order is not kept.

Column: ijms-25-05686.nxml-Table_1-Gene
Genes (21): DBNL, SNAP29, CCDC88A, CHMP5, YKT6, VAMP2, PLS3, ESYT1, SNX5, ARPIN, FLOT1, CKAP5, ENAH, VAMP3, SNX1, CHMP2B, SNX9, SNAP23, CALD1, MARCKSL1, SNX2
